Gene lists read by software from the paper's tables and supplementary files (Rummagene). Names were converted to human gene symbols, whatever the organism studied; row order is not kept.

Genes (499): ABCA1, ABCA5, ABCA6, ABO, ABTB1, ABTB3, ACADL, ACKR3, ACTA1, ADA, ADAMTS10, ADAMTS18, ADAMTS2, ADAMTSL1, ADAMTSL2, ADCY1, ADCY4, ADCY5, ADGRA2, ADGRE2, AHNAK, AIRE, AJAP1, AKR1B10, AKR7A3, ALDH1A3, ALDH2, ALX4, AMDHD2, ANKRD60, APC, APC2, APOBEC3C, ARAP1, ARHGDIB, ARHGDIG, ASAP2, ASB16, ASCL2, ASGR2, ASIC4, ASRGL1, ATP10A, ATP10D, ATP2B2, ATP4B, ATP6V1C2, AURKA, BAIAP3, BARHL1, BCAT1, BCL11A, BCL11B, BDNF, BMPER, BNC1, BOC, BRSK2, C1QTNF3, CA7, CALCA, CALCR, CALY, CAPS, CARTPT, CASP8, CAV2, CBLN2, CCDC178, CCDC8, CCK, CCKBR, CCN4, CCNA1, CCND1, CCND2, CCRL2, CD300LG, CD40, CD79B, CD8A, CD93, CDKL2, CELSR3, CETN1, CFAP52, CHAD, CHI3L2, CHRNA4, CHRNA7, CHRNB4, CIDEB, CIITA, CILP2, CLEC1A, CLIC6, CLXN, CMTM3, CNN3, CNOT12, CNTN1, CNTN2, COL19A1, COL4A1, COLGALT2, COTL1, CPQ, CPT1C, CSMD1, CSRP2, CST9L, CTBP1, CTHRC1, CTIF, CXCL14, CYBA, CYP24A1, CYP2W1, DAB2IP, DAW1, DCC, DDAH2, DENND2D, DGKI, DGKZ, DIO3, DISP2, DKK3, DLX5, DMRT3, DNAH17, DNAJA4, DNAJB8, DOCK2, DPYSL4, EBF3, ECRG4, EIF1B, EIF5A2, ELMO3, EMP3, EMX1, EOMES, EPDR1, EPHA5, EPHB6, EPHX3, ESR2, EVX1, FABP5, FADS2, FAIM2, FAM174C, FAM43B, FAM89A, FCGRT, FEZF2, FGF12, FGF6, FLI1, FMOD, FOXE1, FOXJ1, FOXL1, FST, FUT9, FXYD4, FZD10, FZD2, GABRA4, GALM, GALNT17, GALNT5, GAS2L2, GATA4, GATA5, GBX2, GCM2, GDAP1L1, GDF2, GDPD5, GET4, GHSR, GLDC, GNA14, GNAS, GNB4, GOLM1, GOLT1A, GPC2, GPR150, GPR180, GPR83, GPX1, GPX3, GRB10, GRIA2, GRIK1, GRIK3, GRIN2A, GRIN2C, GRIN3A, GRM7, GSX1, GSX2, GUCY1A1, GZMM, H2AC13, H2BC9, H3C11, H3C12, H3C3, H3C7, H3C8, H4C6, H4C9, HAAO, HAND1, HDAC9, HEYL, HGF, HOXA1, HOXA13, HOXA2, HOXA4, HOXB13, HOXB4, HOXB7, HOXC10, HOXC12, HOXC5, HOXD11, HOXD4, HOXD8, HOXD9, HPDL, HPSE2, HS3ST1, HS3ST3B1, HTR1B, HTR1D, HTR5A, HYDIN, IFI16, IGF2BP2, IGFBP7, IRF4, ITGA11, ITGA8, ITLN2, IZUMO2, JAKMIP3, JOSD2, JPH3, KANK3, KANK4, KCNB2, KCNC3, KCNH4, KCNH7, KCNH8, KCNJ6, KCNK13, KCNQ1, KCNS1, KCNT2, KCNV1, KCTD14, KCTD8, KDELR1, KDR, KHDRBS2, KL, KLHDC7A, KLK10, KRT72, KRT74, KRT82, KRTAP13-3, KRTAP8-1, LACTB2, LAMP3, LCE5A, LHX3, LILRB5, LIMK1, LMAN1L, LMOD1, LMTK1, LOX, LOXL1, LRAT, LRFN4, LRRC4, LRRTM1, LYL1, MAGEL2, MAMDC2, MAPK8IP1, MAT2B, MATK, MC2R, MCHR2, MEST, MIPOL1, MOG, MOXD1, MRPS21, MSX1, MT1A, MT1E, MYH6, NAGS, NAV3, NCAM1, NEUROD4, NEUROD6, NFAM1, NFATC3, NKG7, NKX2-2, NLRP5, NMBR, NOX4, NPAS4, NPPB, NR1I3, NRG4, NRN1, NRXN3, NUDT12, OAF, OAS2, ODAD2, OLFM1, OLIG3, ONECUT2, OR10A4, OR2L13, OSR1, OTOP3, OTP, P2RY11, P2RY2, PANX2, PAX6, PBX4, PDE10A, PDE7B, PDPN, PDX1, PIP, PIP5K1B, PITX2, PLOD2, POGLUT2, PON3, POU4F1, PPP1R2, PPP1R3C, PRAC1, PRAP1, PRDM16, PRR3, PRRT1, PRSS50, PRUNE2, PSAT1, PSMA1, PTGDR, PTPA, PTPRJ, PTPRO, PUM3, PWP1, PXMP4, RABGEF1, RASGRF2, RASSF1, RASSF5, RB1, RBP1, RCN3, RCSD1, RELN, RIPK3, RLN2, RNASEH2A, RNH1, RNLS, RUNX3, RYR2, S100A16, SCTR, SEC14L4, SEC31B, SFRP1, SFRP2, SGPP1, SH2B3, SHH, SIM2, SIPA1, SIX1, SIX6, SLC11A2, SLC12A8, SLC16A10, SLC16A5, SLC16A8, SLC18A3, SLC19A3, SLC1A2, SLC1A3, SLC20A2, SLC25A22, SLC26A4, SLC27A6, SLC35H1, SLC38A4, SLC5A8, SLC60A1, SLITRK3, SNCA, SNURF, SOCS1, SOX10, SOX17, SPAG16, SPAG6, SPRR1B, SRD5A2, SSNA1, SST, SSTR4, ST6GALNAC3, ST6GALNAC5, ST8SIA4, STAR, SULF1, SULT1C2, SYT6, TAC1, TAL1, TBC1D1, TBX21, TBXT, TCERG1L, TFAP2D, TFAP2E, TFPI2, THBD, THRSP, TLL1, TMEFF2, TMEM100, TMEM176A, TNFSF13B, TNFSF4, TNNT1, TRHDE, TRIP10, TRPC1, TSSK3, TUBB2B, UAP1L1, ULBP2, ULBP3, USP10, USP29, VENTX, VSIG2, VSX1, VWC2, WASF3, WDR83, WNT10A, WNT2, WRAP73, WT1, ZBTB18, ZBTB8A, ZFP28, ZFP37, ZIM2, ZNF132, ZNF232, ZNF329, ZNF354C, ZNF454, ZNF513, ZNF540, ZNF560, ZNF577, ZNF606, ZNF660, ZNF667, ZNF689, ZSCAN1
Column: 10549_2014_3056_MOESM1_ESM.xls-DNAMethylation-Unnamed_2
Caption: Supplementary material 1 (XLS 17403 kb)

Paper: PMC4131128
